Gene lists read by software from the paper's tables and supplementary files (Rummagene). Names were converted to human gene symbols, whatever the organism studied; row order is not kept.

Genes (5): GAPDH HCN1 HCN2 HCN3 HCN4
Column: ijms-25-12889.nxml-Table_1-Encoding_Protein

Paper: PMC11641092
